Paper: PMC8074512
Gene lists read by software from the paper's tables and supplementary files (Rummagene). Names were converted to human gene symbols, whatever the organism studied; row order is not kept.

Column: 40478_2021_1177_MOESM2_ESM.xlsx-S5-Unnamed_5
Caption: Our meta-analysis included 1,030 prefrontal cortex brain samples (64**2**)  Additional file 2: Supplementary Tables. Table S1. Sample information of the brain samples datasets included in the meta-analysis. Table S2. Quality control (QC) information on DNA methylation samples and probes for each cohort contributing to this meta-analysis. Table S3. In females, a total of 381 differentially methylated CpGs were significantly associated with the AD Braak stage at 5% FDR in the meta-analysis of four brain samples cohorts (Gasparoni, London, Mt. Sinai, ROSMAP). Table S4. In males, a total of 76 differentially methylated CpGs were significantly associated with the AD Braak stage at 5% FDR in the meta-analysis of four brain samples cohorts (Gasparoni, London, Mt. Sinai, ROSMAP). Table S5. In females, at 5% FDR, a total of 72 co-methylated DMRs were significantly associated with AD Braak stage in the meta-analysis of the four brain samples cohorts. Table S6. In males, at 5% FDR, a total of 27 co-methylated DMRs were significantly associated with AD Braak stage in the meta-analysis of four brain samples cohorts. Table S7. Enrichment of sex-specific DNA methylation changes in different genomic features. Table S8. Enrichment of sex-specific DNA methylation changes in different chromatin states. Table S9. Enrichment of sex-specific DNA methylation changes in binding sites of transcription factors and chromatin proteins assayed by ENCODE and CODEX projects. Table S10. Results of Gene Set Enrichement analysis of sex-specific CpGs and DMRs in female and males. Table S11. Significant association between sex-specific differences and expression levels of nearby genes. Table S12. The sex-specific CpGs and DMRs located within 500 kb of sex-specific SNPs associated with AD biomarkers or AD neuropathology. Table S13. mQTLs assoicated with FDR-significant CpGs in females. Table S14. mQTLs assoicated with FDR-significant CpGs in males. Table S15. mQTLs associated with significant CpGs identified by sex-by-Braak stage interaction analysis. Table S16. Sex-specific DNA methylation differences overlapped with AD drug targets in ChEMBL database. Table S17. Average beta values at each Braak stage for significant CpGs identified in female samples. Table S18. Average beta values at each Braak stage for significant CpGs identified in male samples. Table S19. Overlap of Braak-associated sex-specific CpGs and DMRs with sex-specifc DNA methylation changes in fetal development
Genes (57): COL23A1, RHBDF2, RBM33, SSTR3, NDUFS6, PCDH9, CX3CL1, GCNT2, SEC14L1, CTSZ, LST1, CNTNAP1, CUX2, ASPSCR1, CYTH1, ATG16L2, TEX14, HOXB9, MAMSTR, EIF2AK4, HOXB3, FAM163A, AZU1, CAMTA1, CARMIL2, SKAP1, ESPNL, HOXA6, MMP11, PLCB2, CDH9, CHI3L2, TRIO, SLC7A5, LPIN1, B3GNT7, LGMN, KCTD12, ARHGAP45, MPO, PLPPR2, TNNT3, HOXA2, AMZ1, HOXA3, DENND2B, KLF13, MBP, SLC44A2, CCM2, FMNL1, TP73, ICMT, ATP2A3, TRAPPC3, SMURF1, DENND1C

Column: 40478_2021_1177_MOESM2_ESM.xlsx-S6-Unnamed_5
Genes (19): GRM2, FOXP2, COLGALT1, SMURF1, MRGPRF, MAMSTR, CFAP73, CSGALNACT1, HLA-DMA, NHSL1, RBM33, CREB5, HOXB9, BHLHA9, MPO, PTPN21, HOXA3, SSTR3, HOXB7

Column: 40478_2021_1177_MOESM2_ESM.xlsx-S11-Unnamed_3
Genes (13): RIN3, TCIRG1, HLA-DPA1, SEC14L1, HLA-DRB1, PARVG, CD79B, P2RX1, HLA-DRB5, KCNE1, MYO1F, SLC25A37, LST1

Column: 40478_2021_1177_MOESM2_ESM.xlsx-S12-Unnamed_8
Genes (5): SERP2, PLCB4, KCNE1, CNOT12, SMIM11

Column: 40478_2021_1177_MOESM2_ESM.xlsx-S13-Unnamed_6
Genes (14): RTN1, COL23A1, BGLAP, CMYA5, EIF2AK4, ARHGEF17, KCNE1, PLD4, HLA-DRB1, ZNF710, KLF13, SH3RF3, GPR15LG, HLA-DPB1

Column: 40478_2021_1177_MOESM2_ESM.xlsx-S14-Unnamed_6
Genes (8): MRPL58, GBP6, ACAP1, UTP23, STK32C, OAT, LHFPL2, TADA2B

Column: 40478_2021_1177_MOESM2_ESM.xlsx-S16-Unnamed_23
Genes (10): CES2, HDAC9, CALCR, ESR1, LGMN, CHRM3, ADORA3, SLC22A8, PRKCA, HTR5A

Column: 40478_2021_Article_1177.nxml--Males_samples
Caption: sex-stratified analysis, at 5% FDR, our meta-analysis identified 381 and 76 CpGs, mapped to **2**  Top 10 and 6 DMRs in sex-stratified analysis. Shown are DMRs that are highly significant in one sex (FDR < 0.05), but not significant (P-value > 0.05) in another sex. Only 6 DMRs satisfied these criteria in male samples. For each DMR, annotations include the location of the DMR based on hg19/GRCh37 genomic annotation (DMR), Illumina gene annotations, nearby genes based on GREAT, and chromatin state. The inverse-variance weighted meta-analysis regression models results based on coMethDMR include estimated effect size (estimate) where DMRs that are hyper-methylated in samples with AD neuropathology have positive values, its associated standard error (se), P-value, and false discovery rate (FDR) for multiple comparison corrections. Shown in bold are significant results with FDR < 0.05GREAT (distance to TSS)CDH9KLF13MBPCCM2PCDH9CES2;FAM96BEIF2AK4TRIOTEX14HOXB3BHLHA9MRGPRFPTPN21GLT25D1HLA-DMA
Genes (16): TMPRSS4, TRIM59, KDM2A, PRKCD, CRTC3, TACC3, ZFPM1, SCN2B, LHFPL2, MAD1L1, PRKCA, LYSET, TAP1, MBP, ABCC1, AZU1

Column: 40478_2021_Article_1177.nxml--Annotations
Genes (14): PCDH9, KLF13, MBP, EIF2AK4, BHLHA9, HOXB3, MRGPRF, COLGALT1, CDH9, CCM2, TRIO, TEX14, HLA-DMA, PTPN21
